Paper: PMC11025237
Gene lists read by software from the paper's tables and supplementary files (Rummagene). Names were converted to human gene symbols, whatever the organism studied; row order is not kept.

Column: 12967_2024_5186_MOESM2_ESM.xlsx-Data_S1-Data_S1_Details_of_sixty-nine_TIDE_marker_genes
Genes (69): ABL2, AGPAT4, AP2S1, BCAS1, C11orf24, CD109, COL10A1, COL11A1, COL18A1, COL5A2, COL5A3, CORO1C, DENND2D, ECM1, EHD2, EMP1, EVC, FAM3B, FAP, FGD1, FOXA1, FSTL3, GPR160, GPR68, HEYL, HTRA1, IGFBP6, ITGA5, ITGB5, LOX, MAPK12, MFAP2, MFAP5, MRC2, MT1A, MT1X, MYO1B, NFIC, NUAK1, PAM, PARVB, PDPN, PEA15, PELO, PLOD1, POSTN, PPEF1, PRICKLE2, RBP1, SERPINE2, SERPINH1, SLC1A4, SLC7A6, SMO, SORCS2, SPHK1, SPSB1, ST3GAL5, TBC1D16, TBX3, TGFBI, THBS1, TNFAIP6, TUBB6, USP13, ZNF195, ZNF443, ZNF552, ZNF823

Column: 12967_2024_5186_MOESM2_ESM.xlsx-Data_S2-Data_S2_Details_of_thirty_TIDE_and_TIME_overlapping_genes
Genes (30): ABL2, COL18A1, COL5A2, COL5A3, CORO1C, EHD2, FAP, GPR68, HTRA1, IGFBP6, ITGA5, LOX, MFAP5, MRC2, MT1A, MT1X, PAM, PARVB, PDPN, POSTN, PRICKLE2, RBP1, SERPINE2, SLC7A6, SORCS2, SPHK1, TGFBI, THBS1, TNFAIP6, TUBB6
